Gene lists read by software from the paper's tables and supplementary files (Rummagene). Names were converted to human gene symbols, whatever the organism studied; row order is not kept.

Genes (8): MLH1, MLH3, MSH2, MSH3, MSH4, MSH5, PCNA, PMS1
Column: cancers-09-00065.nxml--Unnamed_5
Caption: were paired as orthologues. These kinds of pairs are presented in Table 5 and **Table 6**  Sets of retrieved orthologous genes between Homo sapiens (Hs) and Arabidopsis thaliana (At) suggested to be implicated in the five main DNA repair mechanisms. For GO terms refer to Table 4. BER, base excision repair; NER, nucleotide excision repair; MMR, mismatch repair; HR, homologous recombination; NHEJ, non-homologous end joiningAtPARP2KU70KU80XRCC1

Genes (27): APEX2, CDC5L, ERCC1, ERCC6, ERCC6L2, EXO1, FEN1, KAT5, MCM8, MLH1, MRE11, MSH6, MTOR, MUTYH, NEIL2, NSMCE2, NTHL1, OGG1, PMS2, PRPF19, RAD17, RAD51C, RECQL, RNASEH2A, RRM2B, SUPT16H, TOP3A
Column: cancers-09-00065.nxml--Homo_sapiens

Genes (18): CDC5L, ERCC1, FEN1, MCM8, MLH1, MRE11, MSH6, MUTYH, NEIL1, NSMCE2, NTHL1, OGG1, PMS1, RAD17, RAD51C, RORC, SUPT16H, TOP3A
Column: cancers-09-00065.nxml--Arabidopsis_thaliana

Genes (22): ACTL6A, ALKBH1, APTX, ATR, CHAF1A, DDB1, DMAP1, GINS4, GTF2H1, LIG4, MPG, NSMCE4A, PARP1, PNKP, RAD23A, RAD9A, RFC1, SLX1A, SSRP1, UBE2V1, UNG, XRCC3
Column: cancers-09-00065.nxml--Homo_sapiens_1

Genes (14): ATR, DMAP1, FAS, GINS4, LIG4, MAG, NSMCE4A, PARP1, RAD23A, RAD9A, RFC1, SSRP1, UBE2V1, XRCC3
Column: cancers-09-00065.nxml--Arabidopsis_thaliana_1

Genes (23): CDC45, DCLRE1A, DDB2, DMC1, ERCC2, GINS2, GTF2H2, GTF2H3, GTF2H4, INO80, KIF22, MSH3, NSMCE1, PARP2, PCNA, POLD3, POLH, RAD1, RPA1, RPS3, TDP1, XRCC5, XRCC6
Column: cancers-09-00065.nxml--Homo_sapiens_2

Genes (15): CDC45, DCLRE1A, DDB2, DMC1, GINS2, INO80, MSH3, PARP2, PCNA, POLD3, POLH, RPS3A, TDP1, XRCC5, XRCC6
Column: cancers-09-00065.nxml--Arabidopsis_thaliana_2

Genes (22): ALKBH3, ASF1A, BRCA2, CHAF1B, ERCC3, ERCC4, ERCC5, FANCL, GEN1, LIG1, MSH2, POLL, REV3L, RPA2, SMARCAD1, SMC5, UBE2A, XPC, XRCC1, XRCC2, XRCC4, ZSWIM7
Column: cancers-09-00065.nxml--Homo_sapiens_3

Genes (9): APEX2, FEN1, MPG, MRE11, MUTYH, NEIL2, NTHL1, OGG1, UNG
Column: cancers-09-00065.nxml--BER

Genes (6): FEN1, MAG, MRE11, MUTYH, NEIL1, OGG1
Column: cancers-09-00065.nxml--NER

Genes (13): DDB1, ERCC2, ERCC3, ERCC5, GTF2H1, GTF2H2, GTF2H3, GTF2H4, LIG4, POLL, POLR2I, RAD23B, XPC
Column: cancers-09-00065.nxml--MMR

Genes (10): MLH1, MLH3, MSH2, MSH3, MSH4, MSH5, MSH6, PCNA, PMS2, RNASEH2A
Column: cancers-09-00065.nxml--NHEJ

Genes (23): ATR, BRCA2, CDC45, ERCC1, ERCC4, FIGNL1, GINS2, GINS4, MCM8, MTOR, MUS81, NBN, NSMCE1, NSMCE2, POLD3, RAD51, RAD51B, RAD54L, SMC5, WRN, XRCC2, XRCC3, ZSWIM7
Column: cancers-09-00065.nxml--Unnamed_6

Genes (15): ATR, CDC45, ERCC1, GINS2, GINS4, MCM8, MUS81, NSMCE2, POLD3, RAD51, RAD51B, RORC, SMC5, XRCC2, XRCC3
Column: cancers-09-00065.nxml--Unnamed_7

Paper: PMC5483884
